Paper: PMC11480862
Source: Rummagene, which extracts columns of genes from supplementary tables. Genes are given as human symbols even where the study used another organism, and not in the table's order.

Column: mmc5.xlsx-bulk_DE-GeneName; mmc5.xlsx-bulk_DE-GeneID; mmc5.xlsx-s4_CI-DEG_CellCODE-GeneName; mmc5.xlsx-s5_CI-DEG_PSEA-GeneName; mmc5.xlsx-s6_CI-DEG_WLC-GeneName; and 4 more
Genes (9): ABCA7, BDNF, CXCR4, NPY, NPY1R, NPY2R, NPY4R, NPY5R, PLCG2

Column: mmc6.xlsx-NicheNet-Target
Genes (35): ACTB, BDNF, CCN2, CCND2, CHD2, CIRBP, CITED2, CMIP, EGFR, EPB41, FKBP5, FOXO3, FOXP1, GAPDH, GSN, HSP90AB1, ID2, JUN, JUND, KLF6, KLF9, NAV2, NCOR2, NFE2L2, NR1D1, NR3C1, NR4A2, PPARG, PTMA, SLC7A5, SPRED2, TUBB, UBC, VGF, ZMYND8
